Paper: PMC12539479
Source: Rummagene, which extracts columns of genes from supplementary tables. Genes are given as human symbols even where the study used another organism, and not in the table's order.

Column: main.nxml-Table_1-Gene
Genes (25): FABP4, MYL7, MMP9, IL6, TNNT2, CITED1, UCP1, KCNMA1, SLC2A4, SLC2A1, SCN5A, INHBA, PRDM16, KCNJ5, TNFRSF9, CAV1, ITLN1, ADIPOQ, KCNA5, NPPA, TBX1, PLIN1, CD68, KCNJ3, PLA2G2A
